Source: Rummagene, which extracts columns of genes from supplementary tables. Genes are given as human symbols even where the study used another organism, and not in the table's order.

Genes (12): CASP9 FAS CASP3 CYCS FADD TRAF2 TP53 BAX BIRC5 CASP8 FASLG BCL2
Column: ijn-11-6239.nxml--Gene_symbol
Caption: apoptosis in PaTu cell line, the expression levels of 15 apoptosis-related genes were examined (**Table 2**)  Relative mRNA expression using real-time PCR for expression of intrinsic and extrinsic pathway proteins in PaTu cells exposed 24 hours to DZ and NPs compared to nontreated control cellsDZDZ + MgOIntrinsic pathway proteinsBIRC5BCL2BAXCYCSCASP3CASP9TP53Extrinsic pathway proteinsCASP8FASTRAF2TNFRSF1A (TNFR1)FADDFASLGTNFRSF10A (DR4)CFLAR (FLIP)

Paper: PMC5125760
